Paper: PMC10956321
Source: Rummagene, which extracts columns of genes from supplementary tables. Genes are given as human symbols even where the study used another organism, and not in the table's order.

Column: 12864_2024_10225_MOESM2_ESM.xlsx-Table_S10-Unnamed_10
Genes (397): SLIT1, KIF4A, DIAPH2, TTC39C, NIBAN1, EEF2K, MAOB, TENM2, DLGAP1, FLRT1, PLEKHN1, PHYHD1, RNF157, ZFYVE26, RIMS1, LTBP2, COL2A1, KIRREL1, ABLIM2, NDUFA10, BTG1, PYCARD, NARF, FAM111B, HYI, THEM6, FAM227A, AR, RAB30, TNS1, DEPTOR, ABLIM3, PCMTD1, CD83, RIPPLY1, CMYA5, AP2A2, TTYH3, SLC38A10, TP73, COMMD10, FNDC1, FOLH1, LIFR, CEBPZ, GJA8, ELOVL2, DES, KIF1A, PAQR5, CDKAL1, NAA50, SYNE3, CDH4, ANKRD11, SPAG9, CLVS1, PATJ, AGER, FN1, C20orf96, PALLD, ZFHX3, SLC30A2, EFR3B, PPP1R14C, ANKRD12, COL6A1, HJURP, MPZ, APLN, KCTD8, VPS13B, SEPTIN11, MAP3K20, MYOG, TPCN2, ABCA13, COX4I1, KIT, DARS2, PLK1, FBXO9, GLI2, ITSN1, NOS1, PDE8B, LRRC56, VPREB3, PTPN3, TK2, TRIM63, SLC24A2, PANX1, PGM5, ATP8A2, ATRNL1, H2BC5, SLC4A2, PARVB, MOB3B, CFAP97, PRR5L, AGPAT4, C7, MAP2K6, ARC, SSTR1, NFAT5, DNA2, MLKL, HOXD1, ST6GALNAC3, JMJD1C, TRDN, FAM180A, INPP5A, VWA8, FOXN3, PLXNA2, CRYBG3, H2AC8, SRCIN1, TNS2, MYBPH, LRRC45, CLMN, SLC12A7, GRID2, LNPEP, VAV2, FANCA, ARHGAP23, KANK1, MMEL1, MTHFS, MOGAT1, HEXIM2, AFAP1L1, GCA, NAT9, LNX2, PDZRN4, PIRT, ABCC8, PTCH2, CP, NAAA, PEX26, PCYT1B, STK33, GDPD5, PIEZO1, BLTP3B, GMDS, DNPH1, PDXK, SLC71A1, UCP2, CSMD1, DGKI, ADAM7, CDT1, BMPR2, ERC1, PKNOX1, PLS3, BAG3, MICAL3, LAMA5, CACNB2, MDGA1, FRMD4B, PPM1L, DNAJC6, SLC25A45, ENDOV, KLHDC4, STMN4, KLHL35, MYH11, CFAP61, ADGRB1, KCNJ16, CAST, WDR45B, AKAP11, KDELR3, CIBAR2, BDKRB2, HIVEP1, SCN8A, INHA, CORIN, GPC1, UNC93B1, FUT8, FHIP2A, PCSK6, TIMM22, ABCA5, CCDC57, P4HA2, TOMM40L, PRKAA2, NEB, PRIMA1, NAMPT, CCM2L, PIK3R6, ALOX12B, FNIP1, PES1, CFAP263, MMP24, CFB, RARB, XRCC2, TRIM23, FKBP3, DNAJB1, TAS1R1, TENM4, CD96, ACSF3, PSME1, AOAH, GAREM1, PLPP3, GPX2, IRAG1, ZNF516, PTK2B, CAMK1D, TNC, ZSWIM7, SEMA5A, ILKAP, HOMER1, NEBL, ACTG1, MYO5B, ARNT2, PBLD, NECTIN1, CHORDC1, ARHGAP42, CPXM2, TCP11L2, TUB, ITGA11, PRRT1B, FAM185A, RUFY2, CLASRP, ERFE, PPARA, GGA1, SLCO3A1, ANKFY1, AGL, ATP8A1, KCNAB2, CEMIP, ADGRG1, TSPAN18, PRKN, ARFGEF3, SLC1A2, DNAH17, RDX, GRAMD2B, MYH9, THRB, ARL14EP, BTBD1, JAK1, STK32A, SLC44A5, SLC44A3, USP13, RIMBP2, PRKAR2A, SLC24A3, THSD4, FDFT1, DENND11, SLC16A10, HPSE2, SERPINE2, PRKCA, SLC38A1, COL22A1, ATAD2B, TAGLN3, SKAP2, LRRC46, ABTB3, GOLGB1, DCX, EFCAB7, FMNL3, TIAM2, DOC2B, SH3TC2, CACNA1D, ARG2, BANP, MYLK, SMOC1, PLCL2, FNTB, CELSR1, HRH2, ARHGEF28, SNCG, CACNB3, TMEM82, FRS2, SBDS, CHRDL2, PDZRN3, ELAPOR1, WNT5B, FBXL17, CAPN5, COLQ, SPARC, ABCC3, ENG, DCAKD, ARL15, LAMB3, ATR, ZBTB7C, KLHL32, NUP188, ASAP2, ZDHHC14, NTN1, TIGD3, BEND4, CRIM1, SWI5, ECE1, FBXO32, LNX1, SMIM14, PRKAR1B, EXPH5, GZMA, WDR19, ADAMTS16, INSR, RNF217, TMC1, WDFY4, ITGA9, TARS2, FAM13C, DIPK1A, SMAD9, CEP131, SIL1, MGAM2, RAP1GAP2, FOXP1, BMP7, ASH1L, KCND3, PGM2L1, PLOD1, HIPK2, TGFB2, JAKMIP3, NRXN1, A2M, CACNA2D3, CDC42EP4, SGPP2, ARHGAP20, SLCO2B1, SLIT3, TOR1AIP2, USP46, ARHGEF37, TTLL7, EYA2, KCNMA1, MACO1, ZNF280D, DLG2, POPDC2, CNMD, RBM20, PAPPA, TOR1AIP1
